Source: Rummagene, which extracts columns of genes from supplementary tables. Genes are given as human symbols even where the study used another organism, and not in the table's order.

Genes (197): HACD3, ZCCHC3, RITA1, P2RX5, CCDC157, ALG1, AVP, GCH1, ASMT, TMEM62, ARK2N, CDC25B, CHM, SLC7A4, NLRP2, GLT1D1, C16orf95, SYNE4, PSMD11, RBBP7, ZNF529, ZNF324B, NUP93, RNF41, CHRNA3, AR, PRPS1, REPS2, KLHL10, ATP2B3, BICDL1, AACS, LRRC4B, UTP14A, TMPRSS6, MYCBP2, IKBKG, HSFX1, EIF1AX, DCC, XIAP, DCLK1, WDR7, UBASH3B, GDPD1, EIF2AK4, SEC14L4, CHP2, ZNF180, TNFSF9, TLNRD1, TXNDC16, SLC22A17, SPIN2B, IGFL4, OR2C1, GPR83, NIPA2, SLC35G6, LARGE1, BRMS1L, ZC3H7A, SS18L1, SCARB1, ZNF582, CSNK2A2, SULF2, THAP10, ABCA3, KCNN1, KISS1R, PNMA8B, LIN7A, PFAS, HOMER3, TNK1, EARS2, PGAP6, MARCHF9, RMI2, KCNG2, ZSWIM9, PTPRT, PHKB, TRIM72, TFE3, LRP3, GAS7, SLITRK5, MAP1S, NPAS1, TOM1, EPS8L1, PDK2, CAPRIN2, ZNF540, KCNJ6, MPND, MAPRE2, GARIN5A, CABYR, SEZ6L, TCEAL1, CBLN2, LIAT1, TPM1, NNAT, TEDC1, ZSCAN5B, KLHL26, ATP23, PTHLH, GALC, MRM1, MAP3K10, TK1, TBKBP1, INSL3, DBP, GTSE1, LIN7B, NOVA2, STX1B, SCG5, OR7D2, FAM161B, LDAF1, RNF24, SPOP, GRIN2D, CDH7, RTL1, MISP, PHF20, HSPH1, MFSD11, SLC30A4, BMERB1, KIF23, MEIOC, L3MBTL2, EGLN2, CSNK1D, CHGB, TOX3, RSL1D1, PEG3, NAPA, NOMO1, UBXN6, DNAJC28, TMEM266, MED21, SIRPB1, PLD3, SBF1, HSDL1, SMARCA1, PIGS, CITED1, TMEM132D, SBNO1, KLK10, UTP4, CDIN1, RBM11, SLC38A6, PGP, GPATCH1, DEF8, RANGAP1, CDKN3, BECN1, PTGES3, GRIN2A, FUT1, TIMM29, TMC2, ELFN2, RASL10A, MBTPS1, JSRP1, SNURF, KCNG1, TAF4B, LDOC1, TRPC5, FBXO34, TM9SF2, RAI2, GSS, THOP1, SACK1G, PRKACA, ZNF843, LTK, NLE1
Column: elife-70779-fig8-data2.xlsx-Raw_enrichment_results-Unnamed_1122
Caption: of the adjusted p-value of each term. See also Figure 8—source data 1 and **Figure 8—source data 2**  Enrichment results of the genes in the consensus module (colored ‘turquoise’)

Genes (196): MEX3B, MAPK8IP2, SYT5, ZXDB, SLITRK4, NOP56, SEMA6B, PIK3R2, BMAL2, COQ6, FBXO31, ZNF382, ZNF668, FMN1, ST8SIA5, CAMKK1, SHANK1, CRTC1, UTP14A, PEAK1, HPS4, LINGO3, TUBGCP5, ACSL4, CYTH2, PDXDC1, ASPDH, RNF215, NHS, MEIS2, LZTS3, ZNF559-ZNF177, NR2E3, ZNF174, ATP1A3, PVR, CA11, ATF7IP2, CDK5R1, UBFD1, AP1B1, REPS2, CYP2A6, KLHL13, GSPT1, IGFL4, SLC35F4, SLC16A2, SLC1A6, SSTR1, ZNF829, HSDL1, NETO1, GPR137C, TTI1, ZNF843, UBXN6, CA12, SLC66A2, CSDC2, ANKRD52, RAB11FIP3, SCEL, LRRC49, YPEL2, NRIP1, PDCD2L, ZNF324, CD99L2, SAMD14, AP2B1, TMEM143, SOHLH2, CALM3, TENM1, AP5S1, AP1G2, ABCC1, SUGP2, PLPPR3, ACACA, TGFBR3L, ADRA1D, HSP90AA1, PPP2R1A, GINS3, PCCA, DDX55, NALF2, CYP27B1, CRYM, WDR88, RASGRF1, DBF4B, NIP7, CCDC91, GART, PNCK, MMP24OS, TMEM132C, RIMBP2, GEMIN4, SCML2, GABRB3, CTXN2, CERK, NRSN2, PNMA8C, CDC50B, MAP2K1, ZC3H7B, SNN, PIWIL4, C19orf73, TMEM132D, ATP9A, DENND5B, GP6, CRTAM, ADAD2, ELFN2, PGS1, INO80C, WDHD1, NLGN2, RANGRF, DCT, POLR2E, PPFIA2, LHB, DKC1, KCTD1, RASD2, CSTF2, TMEM191C, SLC16A7, PCP4, HRH3, PLBD2, TRMT6, SP6, ST8SIA3, RAB9B, STS, B3GLCT, CLIP3, SLC25A14, METTL22, ZNF667, PDYN, DLGAP4, ZNF541, MBTPS2, ARL2BP, BRI3BP, PRKCB, CNKSR2, ZNF554, ZSCAN5A, PRIM1, PDXP, GCH1, KCNB1, TTC8, CCDC120, LONP2, FAM222B, FOXK2, PTGES3L, SCO1, CCNF, HIPK4, MGAT5B, SMARCA4, FAM117A, MBD2, RUSF1, RPGRIP1L, KCNN1, RNPS1, ZNF521, ZNF749, DOK6, POLR2A, RPAP1, NIPA2, CCNDBP1, TTC9B, PVALB, BBC3, BUB1B, SRSF6, ACLY, RAB35, SEC14L6, B9D1
Column: elife-70779-fig8-data2.xlsx-Raw_enrichment_results-Unnamed_1123
Caption: of the adjusted p-value of each term. See also Figure 8—source data 1 and **Figure 8—source data 2**  Enrichment results of the genes in the consensus module (colored ‘turquoise’)

Genes (197): B9D2, AKAP8, ZNF582, FTO, LRP3, SDR9C7, GNPNAT1, PTPRA, SENP8, DDRGK1, CBLN2, FRY, CCDC92, PTGIS, GATC, PPP1R9B, PTGR3, RLIM, ZNF875, TMTC1, HERC1, CX3CL1, TIPE1, LIN7B, RRN3, NDEL1, MEIS3, CCNA1, TEDC2, RNF112, ZSCAN29, SLC5A3, ARHGAP36, PNMA8A, FOXRED2, UQCC1, RAB40B, TBC1D22A, ZNF562, L3MBTL1, DCTN5, ZNF574, GLOD4, THOC5, NEDD4L, FLOT2, PPFIA3, ADPRM, SHANK3, AMN1, ACOT9, PRDM15, ZNF549, WFDC1, SLC5A2, DZIP1, FUT1, MAST3, HOMER3, SLC6A15, TEF, ARMH4, CACNG3, ZCCHC18, SIRT4, ZNF470, USP25, SHISA9, ZNF610, TRIB3, RUNDC1, SPC24, CBARP, SLC39A6, SPRED1, PGBD4, OBI1, NOMO3, CDKL5, PRSS8, ZNF597, NALCN, MTHFD1, GOT2, TAF4B, ZNF106, ZFP64, KCNH4, PPP6R1, MEI1, HDHD2, AFF2, RBFA, CS, AACS, SEC23A, SLC35E4, CABLES2, AZU1, LMTK3, SENP3, OSBP2, TMPRSS9, PANK2, SYNGR4, BRCC3, TUBGCP5, ZWILCH, UBE2L3, WDR45, DISP2, ARMC6, FBXO34, SIPA1L3, RAB3A, TMED6, IGLON5, TRMT2B, LIN52, DCAF12L2, ZNF556, GLT1D1, MMP17, ADAD2, ZNF529, DUT, TMEM143, MAGEL2, TDP1, LRRC4B, TVP23A, SLC25A14, BMP2, ABAT, SLC32A1, ADAM11, PDZD9, PRNP, CCNP, PDXP, ASIC2, DBNDD1, TIMP2, SEMA6B, DACT3, N4BP1, POLR2A, KAT7, PIGQ, PNPO, SHROOM2, ZNF829, CTXN1, PGRMC1, TMED3, DLG3, ZNF30, TXNDC11, GCAT, PAK3, STK35, ATP2A3, SPTBN4, CDH2, JPH3, TK1, PDZD4, RIMBP2, KLHL42, RAI2, NSDHL, AMER1, VPS35, TADA2A, ZNF839, SPRING1, GABRA5, RDH13, MBTPS2, LINGO1, THAP10, METTL1, SESN3, DHX40, PNMA8B, RASL10B, JHY, DSN1, CARMIL3, TAFA2, ST8SIA3, ABCA3, MAP2K4, MN1, EFL1, TOMM40, ZCCHC3
Column: elife-70779-fig8-data2.xlsx-Raw_enrichment_results-Unnamed_1124
Caption: of the adjusted p-value of each term. See also Figure 8—source data 1 and **Figure 8—source data 2**  Enrichment results of the genes in the consensus module (colored ‘turquoise’)

Genes (195): SUGP2, DCAF11, PDK2, RAB40C, NDFIP2, TMEM132D, PNMA8B, MRM3, TRAPPC6B, FGF14, MED16, LCTL, SLC47A1, PDK3, ZNF875, ATP23, MINAR1, CAPRIN2, BRSK1, EEF2K, CNTN5, DACT1, B4GALT5, CA11, CACNG2, CELF6, CHAF1B, XYLT2, DESI1, EFNA2, CHP2, CLTC, ORC6, RAB3D, SLC17A7, PLCXD1, ZDHHC15, CPEB1, SMIM45, CTIF, PPP1R16B, SYNGR4, ELAVL1, MSL3, GID8, CLPTM1, CSNK2A1, BMP4, TRAF3, GNG7, SYNDIG1L, ZNF569, DUSP14, TMX4, GALR3, PGS1, TMEM132C, CIAPIN1, CABP1, TRIM72, DHDH, SHFL, RBM12, ZNF382, MMP17, BICD1, TBCD, UBE2G1, PNMA3, SENP3, KCTD1, NFE2L1, ATP1A3, TBC1D24, HAS1, CES5A, VAT1, HS6ST3, NALF2, BLCAP, ZNF671, NEDD4L, SMIM17, DPF1, STEEP1, NMT1, PTCHD1, DOC2B, IFT38, MRTFB, LRRC57, NUMBL, NAB2, TERF2, SMARCA1, ZBTB25, KL, COPS2, CDKL5, NIPSNAP1, HSPA8, ARHGAP44, AP1M1, NOP56, FXYD7, GPI, NDN, MEAK7, CANT1, CLEC16A, MOCOS, CCNF, EFNB3, KNSTRN, RADX, TSLIG3B, IDS, HAPSTR1, ZC3H7A, NPIPA5, ZNF57, CSNK1G1, TAFA5, TIPE1, IDH3A, C19orf73, GRP, ATP6V0A1, KITLG, SLC8A2, ZKSCAN2, ANKRD54, RNF24, SLC25A42, PITPNB, GALR1, SLC12A6, GATC, TINCR, ADNP2, ZMYM3, MAPK1, STRN4, MIP, EIF4ENIF1, EPS8L1, GPC3, PIK3R2, PGBDF, PLD3, CYP24A1, GRIN2D, SLC35F4, OSBP2, REX1BD, DHRS13, B4GALT6, PABIR2, DCX, SHANK1, CALM3, RS1, GDAP1L1, NETO1, PSMC1, ULK1, NR2E3, KRABD5, ARMCX1, SLC23A2, MYH10, PDE4C, SLC25A15, TFF3, PTHLH, DNAAF9, CDH8, MAGEL2, MAGIX, MAP2K4, DEDD2, KLHDC4, TP53BP1, TMEM132E, AVP, CBLN1, NRSN2, GABRG3, CHODL, ZNF528, WFDC1, SCML2, RNFT2, L1CAM, PPM1H
Column: elife-70779-fig8-data2.xlsx-Raw_enrichment_results-Unnamed_1125
Caption: of the adjusted p-value of each term. See also Figure 8—source data 1 and **Figure 8—source data 2**  Enrichment results of the genes in the consensus module (colored ‘turquoise’)

Genes (197): NCAM2, ZNF835, PNMA6A, GLS2, SCARB1, SPINT2, DOK4, KLK5, TEDC2, TRPC5, ACBD4, RCVRN, GGNBP2, DIRAS1, HS3ST4, ARMCX2, LANCL3, ARNT2, TMEM185A, ULK1, ABCC1, MAGEE1, CTU2, NKRF, PRPS1, GSPT1, SLC16A7, SENP8, AMN, GSK3A, CDKL5, BAHD1, OXGR1, OCRL, ICAM5, SREBF2, GRIN2D, ZNF845, PPP1R12C, ZNF77, ATRN, MAP1A, NOB1, FBXO33, RASGRP1, PTGR3, NUDT4, SPNS2, VSTM2L, DACT3, KCNJ14, PLCB1, NDN, USP10, CDS2, HPRT1, ARMC6, DRG1, FXR2, MC4R, RTL5, ARMH4, COASY, DNAJA4, PPP1R37, SAFB, PARN, ZNF830, LHB, DPY19L2, HEATR3, ENTREP2, TIMP2, DNM1L, UBE2Z, PTRH2, RIMBP2, GRP, TRMT6, SLC16A8, HRK, PTPRA, ADAMTS10, ASXL3, APC2, PVALB, ASMTL, EGLN2, PHF20, ADRA1D, TGM1, KIAA0513, DOK5, HAUS2, SLITRK1, ZMYM3, PPM1F, PDCD2L, PLPPR2, GRIN2A, GABRB3, POLR3E, PRKCB, DEPDC5, ZNF570, CABP1, ZNF615, EPS15L1, SPTBN4, UNC119B, DENND5B, CALM1, ZNF267, TMEM59L, FRMPD4, SRXN1, PDHA1, TRIB3, GALK2, CCDC91, KBTBD6, NF2, CLMP, ACOT9, UPK1A, GNAO1, ZNF628, SAMD14, TIMM22, ZNF567, SIM2, RPH3AL, C2CD4C, PUS1, NAPA, SYP, KISS1R, STRN4, LTBP2, CHD3, EIF3L, PTPRS, XBP1, BEAN1, ARL4D, GLT1D1, SLX4, DYM, BORCS8, ARIH1, NBEA, AP3B2, LPCAT4, HDIP1, AKAP5, SPATA2, SCAF1, EEF1A2, CELF4, PYDC1, TULP2, FKRP, ELAC2, EPN3, PPFIA3, DAAM1, DNASE1L1, RHBDL1, AKAP10, ALG12, ZSCAN1, SSBP4, EFNB2, TTPAL, CDH2, SNN, GRIK5, RAB3A, ATP6V0C, SEPTIN3, PKNOX1, KCNG2, PIF1, RBFOX3, SH3KBP1, CDKN3, TRPC6, NPIPA9, DNAAF9, SEZ6, QTGAL, AAGAB, ZNF569, RTL8C, TOP1, TBC1D3L, NXPH4
Column: elife-70779-fig8-data2.xlsx-Raw_enrichment_results-Unnamed_1126
Caption: of the adjusted p-value of each term. See also Figure 8—source data 1 and **Figure 8—source data 2**  Enrichment results of the genes in the consensus module (colored ‘turquoise’)

Genes (195): LIN7B, FAM110A, USB1, PRR14L, PRPS2, RRP1B, SLC27A2, PEG3, CELF6, EXOSC6, DACT1, MYBBP1A, LIAT1, FXYD7, GALR1, DUSP3, EIF1AX, LRFN5, BCAS4, ZNF559-ZNF177, SLITRK5, LIG3, ATRN, CA4, HOMER2, UTP14A, SLC35E1, NPAS1, BEX5, PDHA1, SPTB, TP53TG3D, KDM8, THOP1, PPP6R1, TBC1D24, TAFA2, PABPC1L2A, GAS7, TXNDC11, PROSER3, BRI3BP, USP22, TMEM184B, AMFR, WDR24, FSIP1, PRKCG, PDE4C, DCLK1, GGN, DLGAP4, SEPTIN6, SHC2, CEP126, TMTC1, BBS4, EIF2S3, CBX8, GABRA5, PTPRT, PABIR2, NKPD1, TTC7B, MTFMT, ELAVL3, CBARP, B9D2, ZGLP1, ZNF585A, ZNF280B, AMN1, MMP17, MYO5B, RASL10A, PRNP, RAE1, PTGES3, RABGGTA, CCDC106, CACNA1G, CYTH2, ZNF793, GPR179, STRN4, KICS2, B4GALT6, PRMT1, PAFAH1B3, R3HDM2, SLC16A8, FKRP, MLX, CMTM1, COX10, SPPL3, C15orf61, RNF152, TRMT6, CACNA1F, LBHD2, GSE1, CABP7, FBXW8, GRAMD1B, ARK2N, SLC25A42, BMP2, AREL1, SHISA9, GALNT9, CSNK2A1, TOX3, KBTBD7, HSFX1, SERINC3, APP, TMEM62, CRABP1, KCNJ4, UNC119B, SNRPN, YWHAH, TTI1, NETO2, DHDH, KCNAB3, NALF1, YARS2, NSMCE3, TNFRSF13C, TCF20, KLK7, CACNG3, MOV10L1, TINCR, NONO, GDI1, SLC66A2, PDPK1, GIT1, PPIP5K1, HSD11B1L, CDR2, SH3KBP1, ELL, DHRS11, KCTD17, CANT1, PLCB4, SMIM10L2A, ATF7IP2, MRPL42, HTR2C, NOL4, ADCYAP1, JKAMP, NCAN, SLC5A2, GCH1, CEMIP, GJD2, PUS1, NOMO1, AP5S1, HLCS, TMEM132D, MBNL2, PGK1, SLC17A7, CDT1, DNAJC5, GNRH2, REXO1, STS, TLE6, ZSCAN18, HEXIM1, ZSWIM9, ATP6AP2, CCDC32, KLHL26, ZNF574, PHOSPHO1, ACSL4, LTBP4, CRK, NPIPA2, NOMO3, KIAA0513, ADCY9, ZFP92, PPP2R1A, SHBG, XYLT2
Column: elife-70779-fig8-data2.xlsx-Raw_enrichment_results-Unnamed_1127
Caption: of the adjusted p-value of each term. See also Figure 8—source data 1 and **Figure 8—source data 2**  Enrichment results of the genes in the consensus module (colored ‘turquoise’)

Genes (198): SNURF, TLE5, CRTC1, PPM1H, BORCS8, UBE2S, BBC3, CHRNA3, RSPO4, ZNF875, RHOXF1, HEMK2, PDXDC1, KLK10, AVP, SRXN1, HS3ST2, NPAS1, BICD1, ZC3H7A, ALOXE3, ATP2B3, EPN1, CKMT1B, GABRG3, PRIM1, ULK1, NOP9, SLC9A6, KCNJ4, MPP3, MTRF1, EIF5, VPS53, GNAZ, ZKSCAN2, ISM1, TLNRD1, HCN4, NHSL2, EGLN2, RAP2A, EPN3, PPP1R3F, UBL4A, EFNA2, C16orf95, MAP2K5, APPBP2, TM6SF2, GSG1L, PANK2, EFNB3, ASXL3, PKIG, RAD51, NDRG3, KRABD4, SLC25A14, SLC32A1, DLGAP1, SCN3B, GPR176, SPPL3, CHIC1, JOSD1, WDHD1, NOMO1, DEPDC5, C12orf43, RAD51D, TESC, RTL8B, ARIH1, SCO1, DEDD2, CAPRIN2, KLF16, L3MBTL1, RPGRIP1L, RBBP7, FANCM, NF1, RUSF1, GSE1, EIF1AX, SIPA1L3, CACNG8, NUDT21, RIMBP2, ZNF329, ZG16B, TMPRSS6, RFPL2, TNFRSF11A, DZIP1, CORO7, TMEM38A, CPT1C, MRTFB, AP1B1, ALOX15, FDX2, ZNF562, CSTF2, FKRP, RPS6KA5, BTBD1, ACYP1, FBXL16, POLE, NXPH3, MMP15, DAAM1, CA10, GALNT9, INHBE, LIG4, SAFB, ZNF653, CA7, ADISSP, PAK3, SH3KBP1, ZNF610, TMX4, CBFA2T3, MAPRE2, BLOC1S3, ZSCAN29, RTN1, PMEPA1, DENND6B, KCNJ12, CDIN1, SLC43A2, REX1BD, VPS35, HS3ST3B1, KCNG2, CHRNA7, SHROOM2, AACS, ADNP, SAMD10, GABPB1, SULT2B1, PKP2, MBD1, RRP7A, CRHR1, SOHLH2, MRM1, MLLT1, LMTK3, SPRED3, ZNF749, XPOT, THUMPD1, GRIN2D, ITFG1, ADNP2, AIRE, CNKSR2, TAB3, GPX2, BMP2, BIRC2, ATP1A3, SLC23A2, C19orf73, SMIM45, PRR19, DYRK1A, UPK1A, LHB, EPOP, NTN4, TMSB15A, NPHS1, CD99L2, HCN2, ST8SIA5, CBX4, KLHL13, BAIAP2L2, CCDC157, RETREG3, PDCD7, ATP6V0C, ZNF554, SSBP4, RELCH, AARS1, TVP23A, SCAF1, ZNF304, RBFOX3
Column: elife-70779-fig8-data2.xlsx-Raw_enrichment_results-Unnamed_1128
Caption: of the adjusted p-value of each term. See also Figure 8—source data 1 and **Figure 8—source data 2**  Enrichment results of the genes in the consensus module (colored ‘turquoise’)

Genes (196): MYO16, LANCL3, PGBD4, SBK1, GCHFR, PDPK1, PLCB1, CLCN4, AMDHD1, AP2A1, UBOX5, SIAE, RAB22A, PIP4K2B, CKMT1A, HS6ST3, MARK4, ZNF667, DENND5B, GNG13, PIN1, FHL1, KCNJ14, STK24, AP2B1, SCRT2, NDUFAF5, LRRC37B, RMI2, FLYWCH1, RYR1, MPP2, VWA8, MEIS3, ENTREP2, DPF1, GPR68, REPS2, KIRREL2, TUBG1, KLHL34, DPY19L2, CFAP20, TMEM74B, RAB15, B9D2, CCNA1, DMXL2, TRMT61A, ACTR5, SKOR1, HES7, TMX3, TMEM200C, POLE, SIPA1L3, EIF2AK4, STARD5, ZNF544, PGAM5, ZNF778, ZNF574, TUBGCP4, SULT2B1, BCR, SIN3B, CACNA1G, YJEFN3, ORC6, ECSIT, NOS2, CBX8, PPFIA3, FBXO34, DNM1L, NOMO1, FBXO31, RNF24, OGFOD1, NPTN, TMEM132B, RTL8C, REXO5, INO80C, FBXO21, PAK5, ZNF570, MEIS2, ZNF772, POLRMT, NUDT10, KCNG1, GNS, ZNF416, C12orf43, FGF13, NEFH, KRABD5, SLC66A2, HOMER3, GABRB3, RTL5, CHD3, IGLON5, MMP17, IL34, EIF1AX, NCAN, PRRG3, CFAP410, NPIPA9, CSNK1G2, USP31, RRAD, FTO, ZNF57, TMEM145, C2CD4C, FAM117A, TIMM8A, MBOAT7, PACSIN2, RASGRF1, GPC3, MARS1, GEMIN4, PDE4A, ARMCX5, SGSH, WDR44, RRN3, RILP, GNA11, CAMKK2, HACD3, HS3ST4, SIX4, PHKB, BCAS3, APC2, ACACA, SPHK2, HDHD2, PRMT1, JKAMP, BBC3, PSPN, DSN1, TRPC5, LIN7B, GRIA3, SDR9C7, CDS2, ZCCHC2, ELL, DKC1, ZNF286A, SLC16A2, RSL1D1, PCP4, HSD11B1L, CDC25B, ZNF526, PUS1, GLTPD2, PDXDC1, SKA1, SPPL2C, TOX2, PNCK, DNAL4, YWHAH, SEC14L4, TMEM59L, BBS4, ZNF628, TM6SF1, RWDD2B, MAPRE2, KCNK15, PDGFD, GCAT, JOSD1, TCEA2, ESRRB, NPAS1, SHANK3, MDGA2, KIF21A, ADPRM, CDK16, NYNRIN, DNAJA3, SEPTIN3, SYN3, COX11
Column: elife-70779-fig8-data2.xlsx-Raw_enrichment_results-Unnamed_1129
Caption: of the adjusted p-value of each term. See also Figure 8—source data 1 and **Figure 8—source data 2**  Enrichment results of the genes in the consensus module (colored ‘turquoise’)

Genes (197): DBP, PHLPP2, ZNF441, ANKLE2, ATP1A3, RRN3, RHBDL3, DNAAF2, MAP2K1, KLHDC4, LDOC1, SPRED1, NSMCE3, DCC, HLF, AMN1, ZNF416, KAT7, C19orf73, ABCD2, GSK3A, CCDC106, RIMS4, PIP4K2C, USP11, SYNE4, FGF13, THOC5, TMED3, ANKEF1, RHOV, PFAS, SUGP2, CSNK2A2, FKBP1A, CACNA1H, ATF5, LSM12, AP2A1, RASL10B, OXGR1, NPTXR, CRYM, HCN4, ZIK1, NOS1, ZFP28, ZNF77, IRF2BPL, GNAO1, KREMEN2, MAPT, BTBD2, FAM110A, SLC12A6, RFPL2, TTLL1, TMEM132C, ARHGAP28, TCF20, TBC1D30, SLC35F4, CORO2B, BECN1, SLC25A15, GALNT9, VSIG10L, NUP93, MACROD2, GPRASP1, PDZD4, INO80C, CD276, NEXMIF, PRDM15, KICS2, ULK1, NRGN, CATSPERG, NHS, GSG1L, SLC38A6, PGAM5, TRPM2, DNAL4, ARMCX2, EARS2, TRMT6, PABIR2, SRC, REX1BD, RNF34, SMIM10L2B, GALR3, KLHL26, BABAM1, AP5S1, SEC14L6, PLK5, CAPN12, MPP1, KNSTRN, CILP2, GRIA4, TADA2A, ATP9A, TRIP11, MBTPS2, NLK, SLC39A6, LRFN3, LASP1, NUDT11, BAG5, GLOD4, CELF5, CPNE7, RBFA, MSL3, CBX4, METTL2A, JPH3, FGF22, FLYWCH1, SLC8A2, ZNF540, DCAF12L2, TP53BP1, CA10, CTIF, OPRL1, RTTN, FASTKD5, MLLT1, PPP1R16B, GABRA5, MINK1, RTN1, ERCC2, LONP2, KCNAB3, MEX3B, GSPT1, PTCHD1, DGKH, TRIM69, SPINT2, SNN, TIAM1, TTC19, ADRA1D, ZNF592, CABIN1, ELK3, KLHL13, VAPB, RPA1, MEGF8, SLC17A7, MAP2K4, DEDD2, TAC3, SLC25A23, CAMKK2, HAPLN4, SHC2, SPHK2, MEIS3, LYSMD2, ZNF584, GPHN, STXBP6, SLC26A11, CDH7, BMERB1, LENG9, YARS2, ACR, CDKN2D, LILRB5, GABRQ, CES3, HDIP1, PDXDC1, CDIP1, CYTH2, IRS2, LARGE1, PAK5, GDAP1L1, SULT1A2, ZCCHC12, SHFL, TM9SF2, TSPAN7, CITED1, ZNF267
Column: elife-70779-fig8-data2.xlsx-Raw_enrichment_results-Unnamed_1130
Caption: of the adjusted p-value of each term. See also Figure 8—source data 1 and **Figure 8—source data 2**  Enrichment results of the genes in the consensus module (colored ‘turquoise’)

Genes (195): LOC102724594, RAI2, CRB3, TP53TG3D, KBTBD6, BRCC3, ADORA2A, UBE2I, ABCC1, DUSP14, ALOX12B, TMX3, ZNF470, TBC1D16, NIPSNAP1, REXO1, KLHDC2, MMD, KREMEN2, PKNOX2, RTL8C, PBX4, SMARCA1, PUS1, INSYN1, SBK1, ANKEF1, YIPF2, CATSPERG, LENG9, ARHGEF25, SLC9A5, THUMPD1, LASP1NB, NSDHL, MTCL1, ACOT9, KLHDC4, KSR2, TM6SF2, ARHGEF7, VAT1, LMTK3, NETO2, PALM, ZNF814, PPP1R13B, TMEM97, AP1S2, KCNC3, ALKBH6, GPRASP2, CAMTA2, MSANTD4, CIPC, POLE, CBX6, SLC2A13, TSLIG3B, NDEL1, BMP2, TMOD2, G6PC3, TMEM185A, DBP, PGRMC1, NPTN, C17orf75, RAP2A, RRP7A, ZNF526, MPHOSPH8, MGRN1, PSPN, ARL2BP, SIRPA, ZNF287, L1CAM, RAB27B, SLC35E4, ZNF324B, PRNP, CDK17, PKP2, UBFD1, ZNF473, RTN4RL1, TTLL12, ZIK1, NNAT, CTU2, SLC39A6, SIPA1L3, LRRC37A, GABRG3, ZNF630, POLR1G, ATRX, TMEM59L, DYM, PLCXD1, ITGA3, EIF2S1, RASD2, ZNF407, DHPS, BMERB1, SPATA2L, AKAP11, CA11, TLE6, ENDOV, CDC50B, GGNBP2, ZWILCH, ARMC6, ARHGAP44, SYNE4, LPCAT4, FLRT3, NPTXR, MAGED1, ZCCHC12, RNF34, PPP2R1A, TXNDC11, ZFP64, PCCA, FZR1, SIX4, VPS18, CASK, TLK2, ANKRD54, CRTC1, KDM2B, PTPRT, NOVA1, ZNF574, MADCAM1, ARMCX5, EFL1, GINS3, SUMO3, ABHD8, FITM2, SCAF1, FHOD3, LGMN, C2CD4C, TOM1L1, TFF3, RLIM, MRM3, LZTS3, EIF3C, AMFR, CENPV, ICAM5, SMIM10L2A, AP3D1, PCSK2, SYNJ1, PHLDB3, SHISA9, GGN, EPN1, CIC, RSPO4, ANKLE2, ZNF821, PANK2, N4BP1, WIF1, ALPK3, GNAS, NAB2, BAHD1, ARMH4, SLC8A2, KPTN, MAP1A, PPFIA3, SORD, BICD1, GOLGA8H, XPOT, YWHAB, PKMYT1, HNRNPL, NPIPA5, NLRP2, GLT1D1, MINAR1, EEF2K
Column: elife-70779-fig8-data2.xlsx-Raw_enrichment_results-Unnamed_1131
Caption: of the adjusted p-value of each term. See also Figure 8—source data 1 and **Figure 8—source data 2**  Enrichment results of the genes in the consensus module (colored ‘turquoise’)

Genes (195): ZFY, ZSCAN1, TTI1, RNF24, CLIP3, MYH10, MTHFD1, PRMT1, SGSH, DOK6, CPEB1, TTPAL, FOSB, MPPED1, KLF16, SRSF6, SPINT2, KIF21A, TDRD9, SYAP1, PDE4A, PLXDC1, ASPDH, KLHL26, LIPG, CHRNA7, SLC25A41, GARIN5A, AAGAB, HOMER3, NPTX1, SHF, GPRASP2, PKMYT1, VCPKMT, CDK16, CDR2, CYP24A1, ITFG1, IPO5, TIMM22, TLE5, ZBTB45, DHRS11, CHAC1, CBLN1, ALOXE3, CABP7, APBA2, DCTN5, GPRASP3, CELF4, RHOF, PNMA3, FBXO27, LEO1, ASMT, PPIP5K1, CLDN6, MRTFB, REXO5, CBX7, COCH, GLCE, PLPPR3, KPTN, CX3CL1, PLCB1, TIMM29, GNS, EDN3, KAT14, ENOX1, ZNF582, RALBP1, VPS35, YJEFN3, STT3A, NTRK3, OCRL, SCML2, NRIP1, GALNT9, SLC9A6, KBTBD3, DDRGK1, TMC2, GTPBP3, SLC38A6, APAF1, TMEM74B, GLYR1, KDM2B, NOG, PDZD4, GJD2, NDRG4, COX11, SGSM2, FUT1, PAFAH1B3, BMERB1, NUP88, PGRMC1, OSBP2, SOX1, ZNF526, PDK3, BFSP1, SMIM17, ST8SIA3, RFC5, ARNT2, NSF, CD276, NXPH4, DNASE1L1, UPB1, BORCS8, PSPC1, PGAM5, ZNF551, ZNF575, CYB561, EIF2S3, DNM1L, CDT1, STOML1, MPHOSPH8, HDAC5, NLRP2, ABCC1, ZNF528, SLC17A7, GPR179, BOLA2, ZNF682, EIF3L, PDK2, PTGR3, KBTBD7, NUDT21, TMEM229B, SULT1A2, HSD11B2, FANCA, SHC2, MOCOS, NALCN, SNAP25, NKRF, CHGA, CCDC32, GSK3A, CBX6, TOMM34, ZDHHC22, DACT1, POLRMT, TMEM132D, VMA12, PGK1, CTU2, DBP, ZNRF1, FTSJ1, ZC3H7A, MAST1, ELAC2, NAPA, RYR1, TUBB4A, ADARB1, FOXRED2, NBR1, SLC37A1, LINGO3, PSMD11, ZNF529, RDH13, ZNF287, RASGRP1, NOMO3, YEATS4, IFNAR1, SLC23A2, BAIAP3, MAGED4B, PLD6, RPS6KA6, GGN, LRRK2, PACSIN2, SMIM10L2B, MFSD12
Column: elife-70779-fig8-data2.xlsx-Raw_enrichment_results-Unnamed_1132
Caption: of the adjusted p-value of each term. See also Figure 8—source data 1 and **Figure 8—source data 2**  Enrichment results of the genes in the consensus module (colored ‘turquoise’)

Genes (197): PBX4, PHKB, PKIG, SLC25A23, ACE, CDKL1, NGB, PORCN, GART, LHB, ABR, XK, PARN, PRR19, EIF4ENIF1, AP3B2, COX10, R3HDM2, CELF5, SEPTIN6, MRM1, SYNGR1, RCVRN, CDK5R1, GP6, KCNJ4, ENTREP2, RIMBP2, LRFN1, RPTOR, USP11, ZCCHC3, FUT1, SMIM10L2A, EPS8L1, FGF13, CDS2, ISM1, CDC50B, RTTN, ZSWIM9, UBL4A, CHP2, ASPDH, TMEM145, GALR1, CAPN12, C15orf61, ARG2, F7, FARSA, SULT1A4, PAK5, KCNMB4, ISLR2, DNAAF9, HAPLN4, ZNF835, MOAP1, WNT3, SUGP2, INSYN1, BICDL2, SCG5, FLCN, ZNF667, FAM156A, NEDD4L, ASPG, SMARCA4, SKA3, CELF4, GOT2, POLE, CRTC1, ANKS1B, FGF22, NAGPA, TCEAL1, CDKN2D, SERP2, TTLL1, DAAM1, TMUB2, PDK3, NOMO3, BEX1, ABCD2, CDIN1, DGKE, LRRC4B, ZBTB25, ARL4D, NKRF, ZNF711, ARSL, CKMT1B, RPS6KA6, ZNF829, LDAF1, CPT1C, VAPA, PNMA6A, LSM14B, RBBP9, L1CAM, PIP5K1C, ACRV1, MADCAM1, CSNK1G2, SULT4A1, HS3ST2, POLR2C, STRN3, PIP4K2B, DET1, KIF23, MAPK6, PIGS, L3MBTL1, ZNF28, HLF, RPUSD2, CBLN4, ZSCAN18, CBX7, BCL7A, STK24, HES7, YARS2, SLC26A11, CHP1, FSIP1, XRCC1, MNT, ACTR5, DNASE1L1, RNF215, SLC30A4, DHDH, RYR1, PIGT, MIEF1, RSL1D1, FGF14, ZNF587B, SAMD14, CNTN1, SLC25A14, MED16, GRK3, SULT1A1, RPAIN, SNPH, ZNF778, CDT1, ADRA1D, OPA3, KCTD17, LANCL3, TNFSF9, B4GALNT1, CATSPERG, NOP56, PSPC1, HEATR3, STAC2, RBBP7, ATP6V0D1, AASDHPPT, RHOF, PCBP3, UNC13A, ZNF541, POLR3F, GNG7, UNKL, GSK3A, SPIRE2, ZNF529, ANKLE2, RIT2, WDR4, WSB2, OGFOD1, MTRF1, ABCC1, TBC1D30, ORC6, CEMIP, MYO5B, CDKL5, USP25, SCAF1, ADAT1, VSTM2B, PLD6
Column: elife-70779-fig8-data2.xlsx-Raw_enrichment_results-Unnamed_1133
Caption: of the adjusted p-value of each term. See also Figure 8—source data 1 and **Figure 8—source data 2**  Enrichment results of the genes in the consensus module (colored ‘turquoise’)

Genes (197): TM6SF2, STOML1, PKP2, SSTR3, R3HDM4, ZNF213, RAE1, TOX3, CHODL, TMEM145, TLNRD1, NUP93, TMEM179, ADPRHL1, CACNA1I, TASP1, CDH8, IRGQ, SEPTIN6, ZNF14, KCNK15, ALG1, CTXN2, PALM, FLCN, MMP17, NPIPA7, RAI1, LRRC49, RPRML, MTHFD1, HOMER2, LHB, TTLL12, AP4S1, ATL1, ATP2B3, SKA3, VAT1L, MAP2K5, BAIAP2, CAMSAP3, TBC1D25, BCL7A, CPT1C, HNRNPL, PPFIA3, CRK, SPATC1L, PKNOX1, SYNGR1, FKBP1A, FLOT2, AKAP5, LONP2, PGBD4, PPP1R9B, LRRN4, CPNE7, PATE2, RAD23A, TM9SF2, MMD, TOX2, ZNF468, SLC5A3, STS, ASIC2, CRYM, SS18L1, SYT16, MEGF8, VWA8, CTCF, RIT2, WIF1, WFDC2, PRKCB, NSMCE3, JOSD1, C19orf12, PGAM5, RAP1GAP2, EIF2AK4, SEC23B, GRIN2D, USP31, B3GNT4, IGLON5, SEZ6L, FGF9, ZFP28, ZNF653, DMWD, PPP1R12C, PAFAH1B3, LRRC4B, EPS8L1, RAI2, MAZ, PEG3, GGN, ATF5, RAD51, ATP6AP1, DIRAS1, TMED8, BCL2L10, MEIS2, GAS7, ARMC6, EID2B, NRSN2, JKAMP, SYT4, G6PD, ZSCAN18, EPX, MATK, PTPRA, TCF25, INHBC, HDX, NPIPA2, TSPYL2, ENDOV, NOMO3, XK, TAOK3, MPHOSPH8, TCEAL1, MFSD12, DOK4, CLCN7, BTBD2, ACACA, NAPG, DNASE1L1, KCNG2, PPP1R16B, FBXL20, PNPLA5, ZNF567, PRNP, ZNF41, SLC2A13, NAP1L3, RAB9B, AGAP2, VAMP2, LDOC1, NETO1, GRP, MESP1, SUGP2, TSPAN7, MBD1, HS3ST3B1, CYP1A1, ATXN7L3, MAP1S, KCTD4, ZNF875, EIF3C, PPHLN1, DUSP3, RS1, YWHAH, RTF1, ATRN, OSBP2, GUCY1A2, TMEM143, CBFA2T3, FHL1, CCDC47, ARHGAP36, LIN7B, TEX30, TAB3, RDH11, CKMT1A, GSPT1, HDIP1, ANKEF1, BLTP3B, HCN2, TUBB4A, MGAT3, RHOXF1, PTPRR, CARM1, UNC79, PITPNM3, SLC24A3, LASP1, ZNF544
Column: elife-70779-fig8-data2.xlsx-Raw_enrichment_results-Unnamed_1134
Caption: of the adjusted p-value of each term. See also Figure 8—source data 1 and **Figure 8—source data 2**  Enrichment results of the genes in the consensus module (colored ‘turquoise’)

Genes (197): PIP5K1C, FBXO27, NIN, ZNF329, MN1, DCC, SYT5, AVP, ZNF584, USB1, ATP6AP1, ZNF829, ZNF749, KCNE2, WDR76, PDXP, SPATA2L, EFNB2, TSPOAP1, ACTN1, ZBTB25, PCCA, STARD5, SACK1D, MAGEC3, SLC66A2, INHBE, CDYL2, TMEM132E, CEP170B, MACROD2, SPRED1, P2RX5, STK26, MPPED1, MISP, PPEF1, DYRK1B, PCDH19, NAA20, ACOT8, ARMC6, IKBKG, PNCK, ZNF845, ZNF286A, CCNE1, RILP, INPP5J, VPS33A, ANKLE2, ADISSP, PPP1R12C, CYTH2, SLC17A7, FGF9, PTGR3, ZKSCAN2, ITPKA, SNAP25, MPPE1, MESP2, STK35, TNFRSF11A, SKOR1, C19orf73, RTN1, ULK1, ARL2BP, SYNGR4, MEGF8, VAPB, RBFOX1, WDR13, MC1R, RPGRIP1L, THOP1, NPTX1, MPP3, MCOLN1, ZCCHC18, MAGED2, N4BP1, PDZD9, PRICKLE1, IER2, GOLGA8H, TADA2A, SHISA9, SHROOM2, MIEF1, JSRP1, UPF3B, NEUROD2, GCHFR, BMP2, LASP1NB, RIMS4, CLEC4G, SLC25A42, MED9, B3GNT4, MED31, ADSL, DGKH, PCNT, PRR19, BTBD1, ZNF528, XYLT2, GDAP1L1, GNB5, TMEM255A, NCAM2, RUNDC3A, ZNF470, LPCAT4, ZNF630, DCUN1D2, CFAP61, EARS2, ZNF575, ZNF778, TRIB3, HYLS1, KISS1R, RFPL2, KIF21A, PFAS, ZNF93, CPLX3, ATP6AP2, MARCHF9, MGAT3, BOLA2, NOG, YIPF2, SRP54, ALKBH8, FAABTP, RRN3, INSL3, KCNC3, BUB1B, YJEFN3, LIN7B, GDI1, GRIP1, ERICH6B, MYPOP, NETO2, THAP10, ISLR2, RAB9B, DYNLT3, MAPK8IP3, ASB2, SUDS3, SEZ6, LANCL3, RINL, BEAN1, SGCG, SPTB, SLC23A2, DIAPH2, AP2A1, KPNB1, NPIPA9, ZNF569, PNPLA3, NPTXR, POLRMT, SYT3, SPRED3, SCO1, ZFR2, PSPC1, SETBP1, DUT, ECSIT, CARMIL2, PVALEF, ZNF222, ZNF263, GH1, LRRK2, ACTR6, HRH3, MTHFD1, SAMD15, PRRT2, MCF2, U2AF1, ELFN2, TOM1L2, SCML2
Column: elife-70779-fig8-data2.xlsx-Raw_enrichment_results-Unnamed_1135
Caption: of the adjusted p-value of each term. See also Figure 8—source data 1 and **Figure 8—source data 2**  Enrichment results of the genes in the consensus module (colored ‘turquoise’)

Genes (196): CBX6, ULK3, ANO4, MEX3B, TTPAL, TIMM8A, ZSWIM3, CYP27B1, CABLES2, PDHA1, LZTS3, TMEM145, SIX4, METTL22, PTPRT, ZNF285, FTO, PBX4, AHNAK2, CPNE7, ZNF835, DUSP14, CHRNA7, SAMM50, SYTL5, PCDH19, GARIN5A, ZNF845, XRCC1, PPFIA3, PIK3R2, TBKBP1, MMP15, FTSJ1, SHANK1, ALKBH1, ZBTB25, PUS7L, ISM1, SIM2, CDKL5, GALNT16, SCAF1, ARK2N, C1GALT1C1, MIEF1, EEF2K, LDOC1, GDPGP1, TMX3, PLXDC1, GALR1, RRP1B, NCAN, PHLDB3, KCNJ14, FAHD1, PDZD4, LARGE1, PPP6R1, CACNA1A, ZNF570, ARHGDIA, IL11, DKC1, OTUB2, PCSK2, SIAH3, LINGO3, CENPN, CFAP61, ABCD2, RGS9, GDI1, XK, NALCN, PUS1, IL17RA, UBFD1, CNTN1, NPIPA7, RNF128, PRR36, LRFN1, INSM1, SKA3, PLPPR3, CYP1A1, FBXO27, TMEM255A, SLITRK4, GCAT, MYADM, ADPRM, FANCA, C17orf100, YEATS4, RPA1, INSM2, MRTFB, ZNF549, GJD2, MARS1, UBL4A, MYO5A, CDS2, PDXP, RYR1, CX3CL1, TRHDE, ARK2C, RNMT, RANGRF, CMTM4, LMTK3, ELMOD1, CAMSAP3, PARD6A, RBFA, C19orf73, TIMM29, XBP1, GNAS, GIT1, ZNF324B, NOVA2, TIGD7, TRO, ZNF554, CLCN4, RAB15, ABHD12B, GID4, PSMD3, NPIPA5, MBD2, PSMC4, LTK, NPIPB12, SRRM4, LSM12, PCSK1N, CASK, AKAP11, TTC19, TM6SF1, CBLN1, TSHZ3, GRIN2D, RNF43, ATCAY, CSNK2A1, MATK, DENR, PALM, ZNF69, AKAP5, SLC25A17, HS6ST2, CDIPT, NALF1, APP, SULT4A1, GLCE, CDC25B, TRIM69, ZNF830, ITFG1, ZNF626, YWHAB, TUBB3, NR2E3, FAM171A2, TMC2, GAS6, HS3ST4, CACNA1G, CAMKK1, ATF5, DRG1, DGKE, COPS2, TPTE2, TMX4, TSLIG3B, ZNF544, ZNF875, DDX25, SACS, RPTOR, VPS33A, ZCCHC18, RAI1, SLC25A42, CBARP, RHOV
Column: elife-70779-fig8-data2.xlsx-Raw_enrichment_results-Unnamed_1136
Caption: of the adjusted p-value of each term. See also Figure 8—source data 1 and **Figure 8—source data 2**  Enrichment results of the genes in the consensus module (colored ‘turquoise’)

Genes (197): RAB27B, FBXW9, OR2C1, NRXN3, ASGR1, CIT, RTN4RL1, HTR2A, LIG3, SPTB, IRGQ, RASGRP1, CMIP, G6PD, CDON, LRRC49, POLR3E, ZNF569, SLC6A4, SLC39A9, ZNF774, ABAT, RANGAP1, DEF8, TGFBR3L, ATP6AP2, ZNF682, GLA, SRXN1, G6PC3, ENOX1, MAZ, AFF2, FGF9, CPAP, SCAF1, TIMM50, GFOD2, ZNF324, CSTF2, MYADML2, ATCAY, EFNA2, PRR36, MAGEC3, CFAP20, ZNF57, BRSK1, SCG5, ABCB9, DYNLT3, PDHA1, MAP2K4, PLPPR3, TOM1, INSM1, ZNF546, POLR2E, GARIN5A, TBC1D8B, DYRK1A, PORCN, ARPP19, LMAN1L, CACNA1I, CACNB1, KCNK15, MYO15A, PISD, SLC35A2, PARN, MACROD2, GPC3, ARK2C, DNASE1L1, GALR3, NPIPA9, CACNG5, C1GALT1C1, ADNP2, ANKRD54, PHKB, MEGF8, USP51, SORD, TSPOAP1, GDE1, ASPDH, MEIOC, HCCS, CHAMP1, RAB3A, TBC1D3L, HEMK2, HNRNPL, DCTN5, HAPLN4, RAPGEFL1, CA11, PDXK, TOM1L2, ZNF519, KREMEN1, RPAP1, GNPTAB, PVR, CLTCL1, CIAPIN1, FAM219B, MPHOSPH8, CPEB1, METTL1, GALNT9, PANK2, NDEL1, TMPRSS9, PRKCG, NMRK2, PPHLN1, SYNGR1, ACSL4, GALK2, LIG4, ATXN7L3B, KCNMB4, KRABD4, DENR, CDIN1, SENP8, PARVB, SLN, PVALEF, GRIA3, VPS18, ZSWIM4, GID8, BMERB1, ZSCAN22, SEZ6L2, LRFN1, TMEM117, KLK7, ST13, MRPL10, ZSCAN2, RALGAPA1, KIF5A, CHGB, TASP1, AKAP5, NAPB, FGF14, SPIRE2, ZNF575, TRIM9, SLC38A6, CENPV, PNPLA5, GPHN, PNMA8B, L3MBTL1, DNAAF9, CES5A, SMARCA4, SPATA2L, DISP2, MEIOB, CA10, POLR3F, DOK6, ZNF331, SLC2A13, EDN3, KCNG2, JAG2, DDX24, MTMR4, ZNF66, ANKRD27, MPP1, ZNF174, ZIK1, UBE2S, CTSA, UBL4A, KDM8, THUMPD1, NOP56, CYTH2, KCNS1, PRMT1, UBE2G1, CA7, ZNF749, ST8SIA5, HEATR3, SH3KBP1
Column: elife-70779-fig8-data2.xlsx-Raw_enrichment_results-Unnamed_1137
Caption: of the adjusted p-value of each term. See also Figure 8—source data 1 and **Figure 8—source data 2**  Enrichment results of the genes in the consensus module (colored ‘turquoise’)

Paper: PMC9005191 (part 100 of 167)
